Paper: PMC12183513
Gene lists read by software from the paper's tables and supplementary files (Rummagene). Names were converted to human gene symbols, whatever the organism studied; row order is not kept.

Column: fphar-16-1554987.nxml-TABLE_3-Drug
Genes (9): CTNNB1, EGFR, ESR1, HSP90AA1, JUN, PIK3CA, SRC, STAT3, TP53
